Paper: PMC13546800
Source: Rummagene, which extracts columns of genes from supplementary tables. Genes are given as human symbols even where the study used another organism, and not in the table's order.

Column: CAS-9999-0-s001.docx-1-Gene
Genes (316): WDFY1, SEMA3A, TINAG, ABI2, MFSD8, ZNF354C, ATP2B4, CABP5, TNKS2, YIPF6, PCDHA10, REV3L, FMNL2, MAT2A, H2BC14, TFEB, PEX14, FAR2, VPS26A, ZEB1, DAO, MTTP, EPG5, HEATR4, RFTN1, PDCD1LG2, MAP10, SYT4, AMBP, HOXA1, ZNF550, PLEK, VCP, MYH10, TMPRSS11A, ZSCAN32, ALDH8A1, NUP155, SUV39H2, WDR17, ZKSCAN5, PURB, CUL4B, METTL2B, DYNLT5, RNF32, CLCN5, TRIM23, ACTR8, TMTC2, ZRANB3, NCOA2, SFXN5, TPM4, PDCD10, GOLIM4, LMAN1, SART3, FAM8A1, ZMAT3, IGSF11, NDUFS7, ALS2, GNAZ, HGF, STRADA, POLR2M, PEX5, UFSP2, OCA2, SESN3, GRIP2, SAE1, CDON, ERI2, CCN4, FBXO3, EIF3G, ERN1, NCOR1, OLFML1, ZNF69, RELN, XCR1, TP73, DHFR, GTPBP10, ADAP2, ZNF646, INTS1, PRPF8, GBF1, DAPK1, SPAG17, WDR59, NEMF, LRRC37A3, IRAG1, ACBD5, CDC42BPG, CCNO, KCTD1, SHE, TLCD3A, COP1, EGFR, MAP2, PROS1, MARCHF8, ACAP3, NUDCD3, DCUN1D4, EFCAB12, ZNF783, MACF1, NLRP5, ADGRG6, SLC23A1, PAX6, DIS3, TRRAP, GAD2, ATRX, ABI3, GMPR, NKTR, FDFT1, DOP1B, SSTR5, NCBP1, LANCL1, RARB, SKIDA1, GRK6, PDE4D, UPF1, SH3RF3, HBS1L, PSPC1, DESI2, FBLN7, ID2, PDCD2, HLCS, FGFR3, CORO6, PRKAA2, MECR, ITGA7, DMRTC2, HPS1, COL1A2, TXNL1, CGN, TIA1, ARID5B, PATZ1, AFF4, STMN2, NLN, RCSD1, CDSN, MSL3, IK, PTPRM, VCPKMT, COL12A1, KCTD15, HHIPL1, CCNH, CCDC6, RAX, EPRS1, SRD5A1, ADGRL4, CENATAC, ACACB, RNF157, PALM2AKAP2, SF3A1, KANK1, SHH, NOM1, KLK15, ARHGAP30, EGR3, KDM3B, BOP1, LRP8, CDC37L1, ERAP1, ANO10, FCGR2B, UBE2D3, ATOH1, SLC24A1, SEC22B, RRAGA, TRPM8, CCDC28B, LHPP, PTHLH, HNRNPA1, SPTBN2, SLC12A4, HOXC5, H4C9, PSMD5, MYH15, EFHC2, ALDH4A1, IL17RD, YAF2, MAF, EPB41, CCDC88A, CDKN2A, SDAD1, COL1A1, HTATSF1, NDUFB6, FMO2, OR51F2, UTP25, NLRP14, CHRM5, MGAM, RNF135, PTGES3, TRPV6, HPGD, CCND1, ATAD2, TEX261, BMP5, HDAC2, SWT1, NLRP7, MYH1, AK7, ROR2, TMEM50B, ZNF215, CHD6, KCNJ3, MOB3B, STOX1, FRY, CCDC141, PTX4, CLCN4, PICK1, OR2Z1, UNC80, CHRNA4, RHOQ, CRISP3, BACH2, NPTN, ZNF703, KCNF1, CDR2L, SLC1A6, VCL, PFKM, CLASP2, PLD5, TSR2, ELOVL4, ROGDI, SCD5, TRABD, MS4A10, METAP2, PRDM15, PSMC2, CLEC16A, ARL8B, RAB22A, ZNF217, CALR, PPP6R1, ANXA10, RAD21, NMT2, ATF4, VSIG10, CCL2, ZNF772, MID1IP1, CEP97, DPP4, RAG1, SMIM30, ARHGEF5, PAQR3, TOP1, AAMP, CHRAC1, CDCA2, FZD4, FAT3, TMEM80, WNK3, NEXN, KIAA1210, TKTL2, NDUFAF6, MUC16, KCNAB2, KIF9, HMCN2, APP, SLC30A8, ADAM33, PFKL
